Paper: PMC5639458
Source: Rummagene, which extracts columns of genes from supplementary tables. Genes are given as human symbols even where the study used another organism, and not in the table's order.

Column: mmc2.xlsx-Tabelle1-Unnamed_2
Caption: of our screen's hit list in the regulation of epithelial differentiation (Tables S2 and **S3**)  Table S3. Screen Complete Raw Data, Related to Figure 2B
Genes (700): AAK1, ABL1, ABL2, ACAD10, ACVR1, ACVR1B, ACVR1C, ACVR2A, ACVR2B, ACVRL1, ADAM9, ADCK1, ADCK2, ADCK5, ADK, ADRA1A, ADRA1B, ADRB2, AGK, AGTR2, AK1, AK2, AK3, AK4, AK5, AK7, AK8, AK9, AKAP1, AKAP11, AKAP13, AKAP3, AKAP4, AKAP5, AKAP6, AKAP7, AKAP8, AKT1, AKT2, AKT3, ALDH18A1, ALK, ALPK1, ALPK2, ALPK3, AMHR2, ANGPT4, ANKK1, ARAF, ATM, ATR, AURKB, AURKC, AVPR1A, AVPR1B, AXL, AZU1, BCKDK, BDKRB2, BLK, BLNK, BMP2K, BMPR1A, BMPR1B, BMPR2, BMX, BRAF, BRD2, BRDT, BRSK1, BTK, BUB1, BUB1B, CALM3, CAMK1, CAMK1D, CAMK1G, CAMK2A, CAMK2B, CAMK2D, CAMK2G, CAMK4, CAMKK1, CAMKK2, CAMKV, CARD10, CARD14, CASK, CCL2, CD3E, CD4, CD7, CDADC1, CDC42BPA, CDC42BPB, CDC42BPG, CDC7, CDK1, CDK10, CDK12, CDK13, CDK14, CDK15, CDK16, CDK17, CDK18, CDK19, CDK2, CDK20, CDK3, CDK4, CDK5, CDK5R1, CDK5R2, CDK5RAP1, CDK5RAP3, CDK6, CDK7, CDK8, CDK9, CDKL1, CDKL2, CDKL3, CDKL5, CDKN1A, CDKN1B, CDKN1C, CDKN2B, CDKN2C, CDKN2D, CDKN3, CERK, CERT1, CHEK1, CHEK2, CHKA, CHKB, CHRM1, CHUK, CILK1, CINP, CIT, CKB, CKM, CKMT2, CKS1B, CKS2, CLK1, CLK2, CLK3, CLK4, CMPK1, CNKSR1, COASY, COPB2, COQ8B, CRKL, CSF1R, CSK, CSNK1A1L, CSNK1D, CSNK1E, CSNK1G1, CSNK1G2, CSNK1G3, CSNK2A2, CSNK2B, CXCL10, DAPK1, DAPK2, DAPK3, DBF4, DCK, DCLK1, DCLK2, DCLK3, DDR1, DDR2, DGKA, DGKB, DGKD, DGKE, DGKG, DGKI, DGKQ, DGKZ, DGUOK, DLG1, DLG2, DLG3, DLG4, DMPK, DNAJC3, DOK1, DTYMK, DUSP1, DUSP10, DUSP2, DUSP22, DUSP4, DUSP5, DUSP6, DUSP7, DUSP8, DYRK1A, DYRK1B, DYRK2, DYRK3, DYRK4, EDN2, EEF2K, EGFR, EIF2AK1, EIF2AK2, EIF2AK3, EIF2AK4, ELP1, EPHA1, EPHA2, EPHA3, EPHA4, EPHA5, EPHA6, EPHA7, EPHA8, EPHB1, EPHB2, EPHB3, EPHB4, EPHB6, ERBB2, ERBB3, ERBB4, ERN1, ETNK1, ETNK2, EVI5L, EXOSC10, FASTK, FCSK, FER, FES, FGFR1, FGFR2, FGFR3, FGFR4, FGR, FLT1, FLT3, FLT4, FN3K, FN3KRP, FRK, FXN, FYB1, FYN, GAK, GALK1, GALK2, GAP43, GCK, GFRA2, GK, GK2, GMFB, GMFG, GNE, GRK2, GRK3, GRK4, GRK5, GRK6, GRK7, GSK3A, GSK3B, GTF2H1, GUCY2C, GUCY2D, GUCY2F, GUK1, HASPIN, HCK, HIPK1, HIPK2, HIPK3, HIPK4, HK1, HK2, HK3, HSPB8, HUNK, IGF1R, IKBKB, IKBKE, IL2, ILK, ILKAP, INSR, INSRR, IP6K1, IP6K2, IP6K3, IPMK, IPPK, IQCH, IRAK1, IRAK2, IRAK3, IRS1, ITGB1BP1, ITK, ITPK1, ITPKA, ITPKB, ITPKC, JAK1, JAK2, JAK3, KALRN, KDR, KIF13B, KIT, KSR2, LAMTOR3, LATS1, LATS2, LCK, LCP2, LIMK1, LIMK2, LMTK1, LMTK2, LMTK3, LRRK1, LTK, LYN, MAGI3, MAK, MALT1, MAP2K1, MAP2K2, MAP2K3, MAP2K4, MAP2K5, MAP2K6, MAP2K7, MAP3K1, MAP3K10, MAP3K11, MAP3K12, MAP3K13, MAP3K14, MAP3K19, MAP3K2, MAP3K20, MAP3K3, MAP3K4, MAP3K5, MAP3K6, MAP3K7, MAP3K8, MAP3K9, MAP4K1, MAP4K2, MAP4K3, MAP4K4, MAP4K5, MAPK1, MAPK10, MAPK11, MAPK12, MAPK13, MAPK14, MAPK15, MAPK3, MAPK4, MAPK6, MAPK7, MAPK8, MAPK8IP1, MAPK8IP2, MAPK8IP3, MAPK9, MAPKAPK2, MAPKAPK3, MAPKAPK5, MARCHF4, MARK1, MARK2, MARK3, MARK4, MAST2, MAST3, MASTL, MATK, MBIP, MECOM, MELK, MERTK, MET, MINK1, MKNK1, MKNK2, MLKL, MOK, MOS, MPP1, MPP2, MPP3, MPZL1, MRC2, MST1R, MTOR, MUSK, MVD, MVK, MYLK, MYLK2, MYLK3, MYO3A, MYO3B, NADK, NAGK, NBEA, NEK1, NEK11, NEK2, NEK3, NEK4, NEK6, NEK7, NEK8, NEK9, NIM1K, NLK, NME3, NME4, NME5, NME6, NME7, NME8, NPR1, NPR2, NRBP1, NRBP2, NRG3, NTRK1, NTRK2, NTRK3, NUAK1, NUAK2, OBSCN, OXSR1, PACSIN1, PAG1, PAK1, PAK2, PAK3, PAK4, PAK5, PAK6, PANK1, PANK3, PANK4, PAPSS1, PAPSS2, PASK, PBK, PCK1, PCK2, PDGFRA, PDGFRB, PDIK1L, PDK1, PDK2, PDK3, PDK4, PDLIM5, PDPK1, PDXK, PFKFB1, PFKFB2, PFKFB3, PFKFB4, PFKL, PFKM, PFKP, PGK1, PGK2, PHKA1, PHKA2, PHKG1, PHKG2, PI4K2A, PI4K2B, PI4KA, PI4KB, PICK1, PIK3C2A, PIK3C2B, PIK3C2G, PIK3CA, PIK3CB, PIK3CG, PIK3R1, PIK3R2, PIK3R3, PIK3R4, PIM1, PIM2, PINK1, PIP4K2A, PIP4K2B, PIP4K2C, PIP5K1A, PIP5KL1, PITPNM3, PKIA, PKIB, PKLR, PKM, PKMYT1, PKN1, PKN2, PKN3, PLK1, PLK3, PMVK, PNKP, POMK, PPP1R17, PPP1R1B, PPP2CA, PPP2CB, PPP4C, PRAG1, PRKAA1, PRKAA2, PRKACA, PRKACB, PRKACG, PRKAG1, PRKAG3, PRKAR1A, PRKAR2A, PRKAR2B, PRKCA, PRKCB, PRKCD, PRKCE, PRKCG, PRKCH, PRKCI, PRKCQ, PRKCSH, PRKCZ, PRKD1, PRKD2, PRKD3, PRKDC, PRKG1, PRKG2, PRKRA, PRKX, PRP4K, PRPS1, PRPS1L1, PRPS2, PRPSAP1, PRPSAP2, PSKH1, PSKH2, PTK2, PTK2B, PTK6, PTK7, PTPN5, PTPRG, PTPRJ, PTPRR, PTPRT, PXK, RAC1, RAF1, RAPGEF3, RAPGEF4, RASGRF2, RBKS, RFK, RIOK1, RIPK4, RNASEL, ROPN1L, ROR2, ROS1, RP2, RPRD1A, RSKR, SCYL2, SCYL3, SGK2, SHPK, SIK3, SLK, SMAD7, SOCS5, SPEG, SPHK2, SQSTM1, SRC, SRMS, SRPK1, SRPK2, STK10, STK17B, STK26, STK32A, STK32B, STK32C, STK33, STK4, STK40, STKLD1, STRADA, STRADB, STYK1, SYK, TAOK1, TAOK2, TAOK3, TBCK, TBK1, TEC, TEK, TESK1, TESK2, TEX14, TGFBR1, TGFBR2, THNSL1, TIE1, TJP2, TK1, TK2, TKFC, TLK1, TLK2, TLR1, TLR3, TLR4, TLR6, TNFRSF10A, TNIK, TNK1, TNK2, TP53RK, TPD52L3, TPK1, TRAT1, TRIB1, TRIB2, TRIB3, TRIO, TRPM6, TRPM7, TSKS, TSSK1B, TSSK4, TTBK1, TTBK2, TTK, TTN, TWF1, TWF2, TXK, TYK2, TYRO3, UCK1, UCK2, UCKL1, UGP2, UHMK1, ULK1, ULK2, ULK3, ULK4, VRK1, VRK2, VRK3, WEE1, WIF1, WNK1, WNK2, WNK3, WNK4, XYLB, YES1, YWHAH, YWHAQ, ZAP70

Column: mmc3.xlsx-Tabelle1-Table_S6_Related_to_Figure_3E_391_regulated_genes_at_day_10_under_HIPK4_knockdown
Caption: of the top regulated genes under HIPK4 knockdown at day 10 (Figure 3E and **Table S6**)  Table S6. 391 Regulated Genes at Day 10 under HIPK4 Knockdown, Related to Figure 3E
Genes (305): ABRAXAS1, ADAMTS5, ADGRA2, AEBP1, AKAP12, ALCAM, ALOX5, ALPP, ALX1, ANKRD1, ANTXR1, ARID5B, ARL16, ARSJ, ATF3, ATP6V1B1, AVPI1, B3GALT2, BIK, BIRC3, BLOC1S6, BLZF1, BMPR2, C1QTNF6, C1orf198, CALB2, CALD1, CAP2, CATSPER2, CAV1, CCBE1, CCDC125, CCN2, CD248, CD70, CD9, CDH11, CDH3, CDH6, CDKN2B, CEACAM1, CEBPB, CEP19, CEP85, CFAP74, CGA, CGN, CHRNA5, CLDN15, CLDN3, CLDN7, CLIC4, CLSTN2, CNRIP1, COA8, COL11A1, COL1A1, COL5A2, COL8A1, COL8A2, CPE, CPVL, CRCP, CREB1, CSF2RA, CSF3R, CSRP2, CTSV, CXCL16, CXCL6, CXCL8, CYP11A1, CYP1B1, CYP26B1, CYTL1, DACH1, DACT3, DDAH1, DDIT4, DDX51, DENR, DKK1, DKK2, DMC1, DMKN, DTWD2, DUSP19, DUSP5, ECHDC2, EDIL3, EDN3, EDNRA, EDNRB, EGFL6, EID2B, ELF3, ELOVL2, EPDR1, ERAP2, ERBB3, EVA1A, EXO5, F2R, FABP5, FAM110A, FAP, FAT1, FAT3, FBLN5, FBN2, FCAR, FHL1, FKBP14, FMC1, FOLR1, FRZB, GABRP, GASK1B, GATA2, GATA3, GJA1, GLDC, GNG11, GPC6, GPNMB, GREM1, GRIPAP1, GSTO2, HAND1, HBEGF, HIF1A, HMCN1, HNRNPU, HOXB2, HPCAL1, HSD17B1, HSD17B7, HSD3B1, HYPK, IFI27, IGFBP4, IL17RD, IMPA2, INIP, IRX4, ITGA1, ITGA11, ITM2A, JAM3, JAZF1, JHY, KANK4, KCNH1, KCNH6, KCNK12, KITLG, KLHL28, KRT18, LAD1, LAMA4, LAMB1, LCP1, LEP, LGI1, LIN28A, LMOD3, LOXL1, LRIG1, LRRC17, LRRFIP1, LRRN3, LRRN4, LTB, LTBP2, LYPD3, LYPD5, MAGT1, MAMDC2, MAP1B, MAP3K20, MBTD1, MCMDC2, MEX3B, MGARP, MIGA1, MINDY1, MSRB3, MYH11, MYL9, MYLK, NAP1L3, NEXN, NIPAL4, NLRP2, NLRP7, NLRP8, NOX4, NPR3, NT5E, NTM, NTN4, NUAK1, OCIAD1, OLFML2B, OVOL2, PAG1, PAK6, PAPPA, PAPSS2, PCDH18, PDGFRA, PDGFRB, PHGDH, PHLDB2, PITX2, PLAUR, PLEKHF1, PLOD2, PODXL, POFUT1, POSTN, PRKCZ, PRRG2, PRSS8, PSG4, PTGR2, PTGS2, QRFPR, RAB17, RAB25, RAC2, RECK, RGS10, RGS16, RGS2, RHBDL2, RHOU, RIPOR2, ROCK1, RTKN, S100P, SACS, SDC2, SDC4, SEMA3C, SEMA3E, SEMA6A, SEPTIN11, SERTAD4, SFRP2, SHROOM4, SLC25A51, SLC35E1, SLC35F2, SLC7A2, SORBS2, SPTLC1, SSTR2, ST3GAL5, ST6GALNAC5, STARD5, SULF1, SULT1A1, SVEP1, TDP1, TGFB1I1, TGFB2, TLL1, TM4SF1, TMEFF2, TMEM106A, TMEM119, TMEM125, TMEM17, TMEM54, TMSB4X, TNF, TNFRSF1B, TNNC1, TPM2, TRIB3, TRIM13, USP49, VCAN, VGLL1, VGLL3, VIM, VTCN1, WFDC2, WNT2B, XAGE2, XRCC2, XTBD1, YRDC, ZFHX4, ZMAT3, ZNF14, ZNF394, ZNF483, ZNF549, ZNF577, ZNF679, ZNF682, ZNF69, ZNF738
